Paper: PMC11260748
Source: Rummagene, which extracts columns of genes from supplementary tables. Genes are given as human symbols even where the study used another organism, and not in the table's order.

Column: fmolb-11-1393240.nxml-TABLE_5-Feature
Genes (43): NLRP1, S100A12, HLA-F, ABCB1, CD3D, MAPK8, HLA-E, KDR, CD4, CD69, MB, SHC1, MAPK14, LY6E, PDGFB, PTGES, S100A8, CD53, ENPEP, ASGR2, LYZ, APOE, MAPK3, CD34, NKRF, AFM, MMP9, MEFV, ADSL, IRF8, CD74, CD2, YARS1, MRC1, B2M, BMAL1, SLC14A1, ARRB2, ADORA2A, S100A9, HLA-DRA, PRTN3, YWHAE

Column: fmolb-11-1393240.nxml-TABLE_5-Feature_1
Genes (43): IGF1R, IL10RA, OASL, PF4, RAF1, IFNG, NLRP3, NFKB1, IFITM2, ICAM1, CD83, CTSL, HP, HSPA5, CXCL2, PLAU, PRF1, CD8A, IFIT1, IL1A, CXCR2, PTPN6, CTSB, MT2A, NFKBIA, HNF4A, CXCL9, CXCL10, CREM, MS4A1, MYD88, CXCL1, CYBB, CXCR4, CXCL11, CPB2, CTSC, CDH5, CXCL8, HSD17B6, IFIT3, PDCD1, CXCR6

Column: fmolb-11-1393240.nxml-TABLE_5-Feature_2
Genes (30): IL7R, CA1, TNFSF10, SERPINA1, TNFAIP3, TNF, JUNB, STAT3, TLR2, JAK2, UBE2L6, BDNF, IRF9, IL1RN, TGFB1, TPI1, LCK, TLR9, KRT10, IL5, BCL6, BIRC3, RELA, TAP1, TLR4, JUN, BTK, IL1B, LGALS3, BAAT

Column: fmolb-11-1393240.nxml-TABLE_5-Feature_3
Genes (30): EPCAM, SERPING1, CCL20, HLA-DPA1, CCL18, DUSP5, FCGR3A, CCL7, CYTIP, SERPINA4, F3, FCGR3B, CCR1, HLA-DPB1, CCL5, DES, ENTPD1, SCD, SH2D3C, GPR183, CD163, CCL2, FCER1G, GZMB, SIK1, CCL3, CD14, GZMA, FLNB, SLC3A2
